Paper: PMC11961414
Gene lists read by software from the paper's tables and supplementary files (Rummagene). Names were converted to human gene symbols, whatever the organism studied; row order is not kept.

Column: fonc-15-1501820.nxml-Table_1-Unnamed_0
Genes (8): PMEL, TFE3, PAX8, KRT7, SDHB, CD34, MME, AMACR
